Paper: PMC7276413
Source: Rummagene, which extracts columns of genes from supplementary tables. Genes are given as human symbols even where the study used another organism, and not in the table's order.

Column: 2186-3326-82-0261.nxml--Target_protein
Caption: Western blotting was performed as described previously.15 Antibodies used are described in **Supplementary Table 1**  List of antibodies used for Western blotting experimentscleaved PARPcleaved Caspase 3BCL-xLMCL1BaxBakACDase αACDase βSPHK1SPHK2GCSSPLDEGS1 or DES1CERS1CERS2CERS3CERS6SIRT1HDAC1HDAC3β-actin
Genes (11): HDAC3, CERS2, SPHK2, HDAC1, CERS3, MCL1, SIRT1, CERS1, SPHK1, CERS6, SGPL1
